Gene lists read by software from the paper's tables and supplementary files (Rummagene). Names were converted to human gene symbols, whatever the organism studied; row order is not kept.

Genes (905): ABCA12, ABCA6, ABCA8, ACER2, ACOX3, ACTC1, ADAM12, ADAMTS17, ADAR, ADGRD1, ADM, ADORA1, AEBP1, AEN, AGAP6, AHRR, AJUBA, AK1, AK4, AK5, AKR1B1, AKR1B10, ALDH1A1, ALDOA, ALDOC, AMIGO1, ANAPC16, ANGPTL4, ANKLE2, ANKRA2, ANKRD33B, ANKRD37, ANKS1B, ANKZF1, APBA3, APOBEC3G, APOC1, APOL1, APOL2, APOL3, APOL4, APOL6, AREG, ARHGAP11A, ARHGEF17, ARLN, ARSJ, ART4, ASB8, ATG2B, ATP10A, ATP5F1E, ATP6V1G2, ATXN3, B4GALT1, BAAT, BACH2, BATF2, BBIP1, BCAR3, BCKDK, BCL2A1, BCOR, BDH2, BDKRB1, BEGAIN, BEND4, BGN, BHLHE40, BHMT, BID, BIRC2, BIRC3, BLOC1S2, BMP2, BMPR2, BNIP3, BNIP3L, BRIX1, BRS3, BSDC1, BST2, BZW1, C11orf71, C11orf96, C1QTNF1, C1QTNF4, C2CD5, C2orf66, C3, C3orf80, C5orf52, C8orf58, CA14, CA9, CABYR, CALD1, CALML6, CAMK4, CAMLG, CARF, CARNS1, CASP4, CAVIN4, CBARP, CBFA2T3, CBFB, CBX7, CCDC25, CCDC28A, CCDC81, CCDC90B, CCL2, CCL20, CCM2, CCND1, CCNG2, CD1A, CD40, CD72, CD80, CD83, CD93, CDC37L1, CDCA4, CDH2, CDIP1, CDK5RAP3, CDKN1A, CDKN2B, CEL, CEPT1, CES2, CFAP68, CFAP96, CFB, CFL1, CFLAR, CHRNA10, CHST3, CILP, CIRSR, CLCA2, CLDN1, CLDN11, CLDN8, CLK3, CLTRN, CMBL, CMPK2, CMTR1, CNN1, CNP, CNR1, COL1A1, COL4A1, COL4A2, COL5A1, COMMD6, COMP, COQ8A, CPA6, CRACD, CREB3L4, CREBRF, CRIPT, CRKL, CRLF1, CRYL1, CRYM, CSF2, CSF3, CSMD3, CST7, CSTA, CTDSP1, CTHRC1, CTSF, CTSS, CXCL1, CXCL11, CXCL2, CXCL3, CXCL5, CXCL6, CXCL8, CYFIP2, CYLD, CYP2J2, CYP4F2, CYSRT1, CYTL1, DACT1, DARS1, DAZAP2, DCAF13, DCBLD2, DCHS2, DDB2, DDX19A, DDX60, DDX60L, DERL3, DGKA, DGKI, DHRS12, DHX58, DMRTC2, DNAI3, DNAI4, DNAJB8, DNAL4, DNASE2, DOLK, DQX1, DRAM1, DRAXIN, DSPP, DTX2, DTX3L, DUSP4, DUSP5, DUSP6, DUSP7, DYNC2LI1, E2F3, EAPP, EBI3, ECH1, EDA2R, EDN1, EFHC1, EFNA1, EFNA3, EFNB1, EFR3B, EGLN1, EGLN3, EGR3, EGR4, EHD1, EI24, EIF2AK2, ELF2, ELK3, ELOVL7, ENO1, ENO2, ENTR1, EPHA2, EPHA3, EPN2, EPSTI1, ERO1A, ETFDH, ETS1, ETV1, ETV4, ETV5, ETV7, EXD3, FAM13A, FAM13C, FAM149B1, FAM162A, FAS, FAXDC2, FBLN5, FBXO22, FBXO25, FBXO42, FBXW7, FCGRT, FCMR, FDXR, FERMT1, FHIT, FLAD1, FLCN, FMO5, FOSL1, FOXN3, FRMPD1, FSTL3, GAA, GABARAP, GALNT10, GAPDH, GATAD2A, GBE1, GBP1, GBP4, GCH1, GDF15, GDF5, GEMIN8, GLI4, GLIPR1L1, GLS2, GNL3L, GNPTG, GOLPH3L, GOPC, GP5, GPI, GPR176, GPR18, GPR3, GPR75, GPR87, GRAMD1C, GRHL3, GRIA3, GRIN2C, GRIP2, GRPEL1, GSAP, GYS1, HACD4, HAS3, HELZ2, HERC5, HERC6, HILPDA, HIVEP1, HIVEP2, HMGA1, HMGA2, HMHB1, HMOX2, HSBP1L1, HSD17B6, HSD17B8, HTR1F, HVCN1, ICAM1, ID1, ID3, ID4, IFI16, IFI27, IFI35, IFI44, IFI44L, IFI6, IFIH1, IFIT1, IFIT2, IFIT3, IFIT5, IFITM1, IFNAR2, IFNGR2, IFNLR1, IGFL1, IGLL1, IKBKE, IKZF3, IL11, IL15, IL1A, IL1B, IL1RN, IL23A, IL32, IL36G, IL40, IL6, IL7R, IMMP2L, ING4, INHBA, INO80C, INPP1, INPP5K, INSIG2, IRAG2, IRAK2, IRF1, IRF7, IRF9, ISCU, ISG15, ISLR2, ITGA11, JCHAIN, KANK3, KASH5, KCNA5, KCNAB3, KCNF1, KCNK10, KDM3A, KDM4B, KDM4C, KIRREL3, KLHDC2, KLHDC7A, KLHL14, KMO, KMT5A, KRR1, KRT35, KRT6B, KRTAP19-1, KYNU, LAMB2, LAMC2, LAMP3, LAP3, LARP7, LCE1B, LCE1C, LDHA, LDLR, LECT2, LIM2, LIMS2, LMCD1, LMO2, LOX, LOXL2, LRP8, LRRC15, LRRC23, LRRC32, LRRN4CL, LSM12, LTB, LTBP2, LZTFL1, MAN2B2, MAP3K8, MAPK7, MARCKS, MARF1, MBTPS1, MCAM, MCCC1, MCL1, MCMBP, MDFI, MDM2, METTL27, MEX3B, MFAP4, MFGE8, MGST3, MIER2, MLANA, MMP10, MMP12, MMP13, MMP9, MMUT, MPI, MRAS, MRGPRX3, MS4A1, MSC, MSR1, MST1, MUC19, MX1, MX2, MXI1, MYD88, MYEOV, MYL5, MYO1A, MYO3A, MYOC, MYOZ1, MZB1, N4BP2L2, NADSYN1, NARF, NBR1, NCKAP5, NCKIPSD, NDRG1, NDST3, NECAP2, NECTIN4, NEDD9, NENF, NFAM1, NFKB1, NFKB2, NFKBIA, NFKBIB, NFKBIE, NFKBIZ, NGLY1, NHSL3, NID2, NINJ1, NINJ2, NKD2, NKX3-1, NLGN1, NLRC5, NMI, NNT, NOL3, NOX1, NOX4, NPW, NPY, NR1D2, NR2E1, NRF1, NRG3, NRN1, NT5E, NT5M, NUAK1, NUDT19, NUP50, OAS1, OAS2, OAS3, OASL, ODC1, OGFR, OLFM2, OLR1, OPCML, OR5K1, P2RX1, P2RY14, P4HA1, P4HA2, PADI4, PAEP, PAM, PARP12, PARP14, PARP9, PAWR, PBLD, PBX1, PCMTD2, PDAP1, PDE6C, PDK1, PDK3, PDPN, PEX1, PEX11G, PFKFB3, PFKFB4, PFKL, PFKP, PGAM1, PGAP1, PGF, PGK1, PGM1, PHACTR3, PHC2, PHF11, PHLDA1, PHLDA2, PHLDA3, PIDD1, PIEZO2, PIK3C2B, PKHD1L1, PKM, PKNOX2, PLAU, PLCB4, PLEK2, PLN, PLOD1, PLOD2, PLSCR1, PLSCR2, PLTP, PMEL, PMEPA1, PML, PNISR, PNP, PODNL1, POFUT4, POLH, POLR3G, POP4, POT1, PPFIA4, PPM1D, PPP2R5B, PPP4R4, PRCP, PRDM1, PRKAB1, PRKD2, PRNP, PRSS53, PSMB8, PSMB9, PTCH1, PTHLH, PTX3, PWP2, QRSL1, RAB20, RAB26, RAB33B, RAB37, RAB5B, RABGAP1, RAG2, RASD2, RASL11B, RBM48, RBPJ, RCOR3, REL, RELB, RETREG3, RETSAT, RFLNB, RGL1, RGS10, RGSL1, RHBDL2, RHCG, RHEBL1, RIGI, RINL, RIOK3, RIPK2, RLF, RND1, RNF114, RNF138, RNF146, RNF175, RNF19B, RNF213, RNF24, RORA, RORB, RPS27L, RPS29, RRM2B, RRP12, RSAD2, RTL5, RTP4, RUSC2, RXFP1, S100A1, SAMD11, SAMD9, SAMD9L, SAMHD1, SAP30, SCML4, SCN3B, SCNN1D, SCPEP1, SDC4, SEC61G, SECTM1, SEMA7A, SENP5, SENP7, SERPINA3, SERPINB5, SESN1, SGPL1, SGPP2, SH2D5, SH3BGRL, SH3PXD2A, SHFL, SIDT2, SIRT2, SKIL, SLC11A2, SLC15A3, SLC18A1, SLC20A1, SLC25A28, SLC25A36, SLC26A4, SLC27A1, SLC2A1, SLC2A6, SLC35F2, SLC41A2, SLC44A5, SLC45A3, SLC4A7, SLC52A1, SLC7A9, SLCO2A1, SLCO4A1, SMAD1, SMAD6, SMAD7, SMCO3, SMIM10L2A, SMIM19, SMURF1, SMURF2, SNAI1, SOCS3, SOD2, SP100, SP110, SP140L, SPAG4, SPAG6, SPATA18, SPATA2L, SPECC1, SPG11, SPHK1, SPINK2, SPMIP9, SPOCD1, SPRED1, SPRED2, SPRY2, SPRY4, SPSB3, SQOR, SRGAP2, SRGAP3, SRGN, SRP14, STAG1, STAT1, STAT2, STAT5A, STEEP1, STK17A, STX11, STX1A, STX6, STX8, SYF2, SYNDIG1, SYT15, TAP1, TAP2, TAPBP, TAS2R5, TAS2R9, TBC1D15, TCIM, TCOF1, TDRD7, TEC, TESPA1, TFDP2, THNSL2, TICAM1, TIFA, TIGAR, TLDC2, TLR10, TLR2, TMCC3, TMEM140, TMEM217, TMEM259, TMEM273, TMEM42, TMEM45A, TMEM59, TMEM62, TMEM63B, TMEM74, TMUB2, TMX2, TNF, TNFAIP1, TNFAIP2, TNFAIP3, TNFAIP6, TNFAIP8, TNFRSF10A, TNFRSF10B, TNFRSF9, TNFSF15, TNFSF4, TNIP1, TNIP2, TNIP3, TNNI3, TNS3, TOP1, TP53I3, TP53INP1, TPM1, TPPP, TRAF1, TRANK1, TRH, TRIAP1, TRIB1, TRIM14, TRIM21, TRIM22, TRIM25, TRIM38, TRIM47, TRIM5, TRIM52, TRIM63, TRIM72, TRIP10, TSNARE1, TSPAN2, TTC12, TTC28, TTC33, TUBB4B, TUFT1, TYMP, TYR, UAP1L1, UBA2, UBALD2, UBASH3B, UBE2L6, UBE2Z, UNC5B, UNC5D, USP18, USP43, UXS1, VAMP5, VASH2, VAV3, VEGFA, VHL, VKORC1, VLDLR, VPREB1, VPREB3, VWA8, WASHC3, WDR19, WDR3, WDR31, WDR45B, WDR54, WDR97, WFDC10A, WIPI2, WNT16, WNT8A, WSB1, WTAP, XAF1, XK, XKR4, XPC, XRCC3, XRCC4, XYLT1, YBX2, YEATS2, YIPF5, YRDC, ZBED8, ZBP1, ZBTB25, ZBTB3, ZC3HAV1, ZIM3, ZMAT3, ZMPSTE24, ZNF160, ZNF200, ZNF224, ZNF257, ZNF292, ZNF337, ZNF347, ZNF350, ZNF395, ZNF415, ZNF451, ZNF554, ZNF561, ZNF571, ZNF597, ZNF654, ZNF669, ZNF75D, ZNF79, ZNF83, ZNFX1, ZNRF4, ZSCAN2, ZSCAN31, ZSCAN4
Column: 41467_2017_2391_MOESM4_ESM.xlsx-Sheet1-Supplementary_Data_1_PROGENy_model_coefficients
Caption: as input and gene expression as a response variable. For each pathway, we identified **1**  Supplementary Data 1

Paper: PMC5750219
